Paper: PMC2799460
Gene lists read by software from the paper's tables and supplementary files (Rummagene). Names were converted to human gene symbols, whatever the organism studied; row order is not kept.

Column: ehp-117-1867.nxml--Enzyme
Caption: Although the conditions for each enzyme assay were different (for details, see **Table 1**)  Conditions for human enzyme-based bioassayssEHCES1CES2CES3FAAHPON2GSTsCYP450 1A2 and 2C6CYP450 2C9
Genes (5): CES1, CES2, PON2, FAAH, CES3
